Paper: PMC11151515
Gene lists read by software from the paper's tables and supplementary files (Rummagene). Names were converted to human gene symbols, whatever the organism studied; row order is not kept.

Column: 40104_2024_1030_MOESM1_ESM.xlsx-Table_S10-Unnamed_1
Genes (273): ABCA9, ACAN, ACOD1, ACTG2, ADAMTS1, ADAMTS8, ADAMTSL1, ADAMTSL3, ADCYAP1R1, ADGRB1, ADGRF1, ADM, ADRB3, AGT, AK4, ALDH1L2, AMN, AMZ1, ANXA13, APOA1, APOB, APOL3, APOLD1, AQP7, ARHGDIG, ARMC12, ATP10A, B2M, BATF2, BCL2L15, BEST4, BNC2, C1RL, C1orf116, C2, C3, C4BPA, CA7, CACNA1B, CACNA1E, CAPN14, CAPN8, CCDC88B, CCK, CCL20, CCL25, CCL8, CD177, CD300LF, CD4, CD40, CD53, CDA, CDKN1C, CFB, CFI, CHI3L1, CHI3L2, CHL1, CHRDL2, CHRM2, CIDEC, CLCA1, CLCA2, CLCA4, CLSTN2, CNGA3, COL2A1, COXFA4L2, CRISPLD1, CRMP1, CSF2RB, CSF3R, CSTA, CUBN, CXCL2, CXCL6, CXCL8, DACT3, DAO, DEFB1, DHRS9, DLK1, DOK7, DUOX2, DUOXA2, EEF1A2, EGR1, EGR3, EPSTI1, FAM3B, FBN3, FCGR2A, FCGR3A, FLNC, FOSB, FRAT1, FRAT2, FYB1, FZD7, GALNT15, GAS1, GBP4, GBP5, GHR, GPRC5A, GRIK3, GRM7, GSDME, HBB, HERC6, HES4, HIC1, HIF3A, HLA-DMB, HP, ICOS, IDO1, IFI27, IFI44, IFI44L, IFI6, IFIH1, IFIT1, IFIT3, IGF2, IGFBP2, IGSF10, IL1B, IL1RN, IL7R, IRF4, ISG15, ISG20, JCHAIN, KBTBD12, KCNB1, KCNG1, KCNK3, KCNN2, KIF26A, KLF11, KLF13, KLF2, LBP, LCP1, LGI1, LIX1, LRRC26, LSAMP, LTF, MADCAM1, MAF, MAP6, MEDAG, MEFV, MEGF10, MMP3, MN1, MROH7, MT1A, MT1E, MX1, MX2, MYL4, MYRFL, MYT1L, NAIP, NCF1, NDRG4, NEURL1B, NKX3-2, NLGN1, NLRC5, NOS1, NOS2, NR4A1, NRXN2, NTNG1, NTRK2, NTRK3, OLFM4, OSR1, OTOP2, P4HA3, PAPPA, PARP14, PARP9, PCSK1N, PDK4, PDZRN4, PHOX2B, PI15, PI3, PIGR, PLA2G2A, PLAC8, PLAT, PLAUR, PLCL1, PLEK, PODXL2, POPDC2, PPP1R1A, PRPH, PSMB8, PSMB9, PTPRT, RBP2, RCAN2, RFLNA, RGS11, RGS6, RIMS3, RNASE1, ROR2, RSAD2, RTN4RL1, RTP4, RUNX3, S100A12, SAMHD1, SCARF2, SCIN, SCN5A, SCUBE1, SDS, SEMA5A, SFRP5, SHISA3, SHISA9, SLAMF6, SLC10A2, SLC13A1, SLC15A1, SLC28A2, SLC5A12, SLC5A7, SLC6A19, SLC7A9, SLITRK5, SORCS3, SOX12, SPEG, SPINK5, STUM, SYNM, SYT2, TAP1, TEDC1, TENM2, TENT5B, TGM3, TGM7, THBS4, THEMIS2, TIFA, TM4SF20, TMPRSS15, TSPAN1, UBA7, UBD, UCP3, USP18, VSTM2L, WAS, WFDC1, XAF1, ZBP1, ZBTB16, ZNF280A, ZNF503, ZXDB
